Paper: PMC10984889
Gene lists read by software from the paper's tables and supplementary files (Rummagene). Names were converted to human gene symbols, whatever the organism studied; row order is not kept.

Column: 12015_2024_10682_MOESM1_ESM.xlsx-Genes_with_2-fold_change-Unnamed_1
Genes (379): ABCA1, ABCC9, ABHD4, ABTB1, ACAT2, ACP3, ACP5, ADAMTS12, AFG1L, AKAP6, ALDH1L2, AMIGO2, ANAPC1, ANGPTL2, ANLN, APOBEC3B, ARHGAP11B, ARHGAP18, ARHGAP29, ARHGEF39, ARL4C, ARSD, ASAH1, ASNS, ASPM, ATAD5, ATP8B4, ATP9A, AURKA, AURKB, B3GALT1, BAG1, BCAS3, BDKRB1, BEX4, BIRC3, BIRC5, BOD1L1, BUB1, CALCOCO1, CASP4, CBS, CCDC54, CCDC71L, CCL2, CCN2, CCNA2, CCNB1, CCNB2, CCNF, CD53, CD55, CD72, CDC20, CDC25A, CDC6, CDCA2, CDCA3, CDCA8, CDH10, CDK1, CDK15, CDK2, CDKL1, CDON, CENPE, CENPO, CEP55, CHAC2, CHL1, CHN1, CIP2A, CISD1, CKAP2L, CKS1B, CKS2, CLSPN, COL11A1, CPA4, CPM, CREBRF, CTSF, CTSK, CXCL8, DACT1, DBF4, DDIAS, DDIT4, DEPDC1, DGKI, DIAPH3, DIXDC1, DLGAP5, DSP, DUS4L, DUSP4, DYRK1B, DYSF, EDIL3, ELOVL6, EPDR1, EPM2A, ETNK2, ETV1, F2RL1, F8, FAH, FAM227B, FAM81B, FBXO32, FEN1, FGD4, FGF7, FIGNL1, FLRT2, FMN1, FMNL2, FNBP1L, FOXM1, FOXN3, FST, GBP7, GCNT1, GINS1, GINS4, GLP2R, GMNN, GNPDA1, GOLGA8J, GPC4, GPER1, GPR137B, GPSM2, GREM1, GRPR, GRWD1, GTSE1, H3C8, H4C1, H4C13, HBP1, HDAC11, HDAC5, HGF, HHAT, HIC1, HJURP, HMBS, HMCN1, HMGA2, HMMR, HNRNPK, HOXC9, HROB, HSD17B14, HTR1D, ICA1, IFRD2, IGF1R, IL24, IMMP2L, INCENP, INHBA, IRS2, ITGA2, ITGAD, ITGB3, ITGB3BP, JMY, KANSL1L, KBTBD8, KCNH1, KCNJ2, KCNT2, KIF11, KIF14, KIF15, KIF18A, KIF20A, KIF20B, KIF22, KIF24, KIF2C, KIF4A, KIFC1, KLF11, KLHL24, KNL1, KPNA2, KRT18, KRTAP1-5, KRTAP19-4, KRTAP22-2, LDHA, LMNB1, LPCAT1, LRRC32, LRRC8C, LZTFL1, MALL, MAN1C1, MB21D2, MBOAT1, MCM8, MELK, MEST, MEX3B, MKI67, MMP3, MSANTD3-TMEFF1, MTHFD2, MYBL2, MYC, MYOCD, MYPN, NASP, NCAPG, NCAPG2, NCAPH, NCEH1, NDC1, NDC80, NEK2, NPAS2, NPC1, NQO1, NREP, NTM, NUAK1, NUF2, OR1M1, OR52E1, OR5D18, ORAI1, PALM2AKAP2, PBK, PCDH9, PCNA, PDE4B, PDGFRL, PDK2, PEG10, PELI2, PHF19, PHGDH, PIK3R1, PIK3R3, PIM1, PIM2, PLEKHA6, PLEKHG5, PLK1, PLPP3, PNPLA7, POGZ, POLA1, POLA2, POLQ, POU2F1, PPP1R3B, PRC1, PRPS1, PRR5L, PRSS12, PSAT1, PSRC1, PTGDS, PTPRB, PTTG1, PTX3, PXDC1, RAB36, RAB7B, RACGAP1, RASGRP1, RB1CC1, RBM45, RCOR3, RFC4, RFC5, RGS2, RGS7, RHOBTB1, RNASEH2A, RPL39L, RPS3A, RRM2, RUNX1, SACK1D, SAT1, SEMA3A, SEMA3C, SERPINE2, SFRP2, SFRP4, SGK1, SGO1, SHCBP1, SLC19A2, SLC1A5, SLC20A1, SLC22A23, SLC25A22, SLC38A4, SLC7A5, SLIT2, SMAP2, SMC4, SMG5, SNRPA1, SOD2, SORBS2, SOX4, STAT2, STEAP2, STIL, STK38L, STMN2, SYT14, TACC3, TAFA2, TAFA5, TBCK, TCEAL3, TCF19, TCP11L2, TEX30, TGFBR1, TGFBR3, TIMELESS, TIMM8A, TIMP3, TINAGL1, TK1, TMEFF1, TMEM171, TMEM52B, TMEM97, TMPO, TMPRSS12, TMT1A, TMTC4, TNFAIP3, TOM1, TOMM40, TOP2A, TPCN1, TPX2, TRIB1, TRIP13, TRMT2A, TRMU, TROAP, TTC32, TTK, TXNIP, TYMS, UBE2T, UHRF1, USP53, VAC14, VAMP7, WBP2, WDCP, WDR48, WFDC13, YOD1, YPEL2, ZFHX3, ZFP36L2, ZGRF1, ZNF18, ZNF25, ZNF285, ZNF320, ZNF385D, ZSCAN2, ZSWIM4, ZWILCH
